Source: Rummagene, which extracts columns of genes from supplementary tables. Genes are given as human symbols even where the study used another organism, and not in the table's order.

Genes (100): TMF1, ELOVL5, ANKRD28, EDEM1, NEDD4, SH2B3, MYBL1, RECQL, BPNT2, DHX29, ATF1, ZMPSTE24, KRR1, SYTL2, PHEX, IQGAP1, ZNF654, ITGAV, HRH1, GLIPR1, CEP290, PIGK, RAP2C, RASSF8, XRCC4, ENTPD4, SYPL1, TWF1, PDCD6IP, TRPC1, PPP2R3A, PARP4, KCTD9, GCC2, PSME4, ARMC1, DIRAS3, WWP1, PTPN12, CAPZA1, PICALM, NR3C1, MET, SLC5A3, MYH15, MCFD2, CAST, UFM1, RABL3, DCBLD2, TGOLN2, PRKCI, CAV1, PSMD12, RAB27A, EIF2AK2, ERGIC2, SPAG1, BRCA2, RASA2, MTDH, TACC1, CLIP1, SH2D4A, CUL4B, TBK1, SLC9A7, ADAM9, TBC1D5, PSMD5, GOLGA4, LAMP2, AKAP9, BCAP29, SAMD9, MSH3, BMAL2, TEAD1, SEMA3A, CD2AP, ITGB1, DNAJC13, HMMR, UEVLD, MPHOSPH10, TMED7, LRRFIP2, ARL4C, CROT, GEM, ZMYM5, KTN1, GTF2F2, SCG2, CD44, FEM1C, MBTPS2, ELOVL6, ETAA1, TWSG1
Column: 41467_2024_51214_MOESM3_ESM.xlsx-Supplementary_Data_2-Supplementary_Data_2_Signatures_used_in_this_study

Genes (100): TMPRSS5, SS18L1, ZNF230, ZNF557, KCNJ10, NPAS3, ELAVL3, GAB1, ZNF253, RFX3, SHC2, PTPRZ1, ZNF711, SP4, ZNF573, KCNIP2, ZNF549, POU2F1, LRRTM2, ZNF124, ABAT, PHC1, USP24, YPEL1, ZNF8, PROX1, ARVCF, ZNF551, ELOVL2, ZNF211, ACVR2B, ZNF562, TRIM9, ZNF221, ZNF345, TRIM24, PGAP1, ZFP2, GNAO1, CPSF6, ATF7IP, ZNF175, KCNAB3, SOX5, APBB3, WSCD1, MAPT, BSN, BCAN, ZDHHC11, LRP4, MAP2, MBTD1, HMBOX1, SGSM3, ZNF227, SPATA6, DHPS, SPEN, DCP2, DDX17, TTYH1, ZNF419, ONECUT2, AGPAT5, NLGN3, PMP2, MARK1, APC2, ZNF225, ZNF426, ZNF266, PNN, PHF21A, ZNF493, ZNF337, C1orf50, MAP3K1, ZFP30, CSPG5, EFNA2, CHD7, ZNF571, ZNF532, KCND3, ZNF780B, PPP1R12B, FZD3, POGZ, ZNF614, STX6, SCYL3, EPB41L5, LSM14A, NCAM1, KLF15, CEP68, QKI, PURG, ADAM22
Column: 41467_2024_51214_MOESM3_ESM.xlsx-Supplementary_Data_2-Unnamed_1

Genes (99): RPL35, SF3B5, JMJD6, MRPS15, TBL3, CCT7, PQBP1, RPS21, AAMP, C1orf35, LSM2, GFER, ATIC, AURKB, FBL, CKS1B, PHB1, TRAPPC2L, RPL19, ERAL1, MRPS18B, NUP85, EIF5A, SPAG7, IMP3, BYSL, NUDC, ELAC2, CCDC51, COX5A, ABT1, PSMB3, ACD, SMARCD2, SAC3D1, NUBP2, RPS5, FN3KRP, HSD17B10, NDUFA8, STEEP1, MAD2L1BP, TUFM, MRPL2, THAP11, GSTP1, ADISSP, EIF3B, UQCRC1, MRPS34, SMPD2, TXN2, THAP7, TOMM22, MRPL28, DPM3, PRPF6, POP7, GALK1, FAU, THAP4, HROB, STOML2, PES1, FKBPL, MRPS12, EIF1, ATAD3A, CCT3, AKR7A2, EIF4A3, NFKBIL1, PPP4C, TMEM11, EIF2B4, CSK, RPUSD2, TPI1, GPS1, SNRPB, SIVA1, CDT1, CUTA, PPM1G, SCAND1, UXT, NDUFB11, HIGD2A, MRPL11, EDC3, MRPL22, RRP9, SNRPC, PRPF4, SNRPD2, RALY, LSM4, NANS, MRPS2
Column: 41467_2024_51214_MOESM3_ESM.xlsx-Supplementary_Data_2-Unnamed_2

Genes (50): ELOVL2, CTNND1, FGFR3, TYK2, SLC3A2, ZHX3, PTPRA, UPF1, ACSL3, PAX6, TJP1, BCKDHB, ACSBG1, SEPTIN11, SPRY2, VAV3, PNPLA6, GRIK1, MEOX2, PLCG1, BMAL1, MLC1, CST3, USP8, SALL1, EFCAB14, RASGRP1, EYA2, SLC4A4, DENND2A, NPEPL1, GATM, ZFHX4, PPARGC1A, MYO5C, LHFPL6, DTNA, CDH4, NCOA1, SOX9, SLC20A2, ZNF45, RBCK1, STXBP3, DGLUCY, BBS1, PLCE1, PHKB, ABLIM1, POLRMT
Column: 41467_2024_51214_MOESM3_ESM.xlsx-Supplementary_Data_2-Unnamed_4

Genes (50): P4HA2, RARRES1, SPAG4, CTSB, COL1A2, TNFAIP8, ANPEP, THBS1, GLIPR1, GPRC5A, COL5A1, MMP7, CTSC, CD72, SLPI, ARPC1B, ITGB1, TGFBI, NNMT, CYP1B1, COL3A1, RGS2, ACP3, CNN2, BNC2, RUNX1, VDR, RAB27A, CAV1, LOX, LUM, PLAUR, SYNGR2, PI3, COL15A1, LY96, RAC2, COL1A1, PRSS23, IER3, BACE2, S100A11, IL7R, SDC1, IL6, CDCP1, PTGS2, FTL, BCL3, NDRG1
Column: 41467_2024_51214_MOESM3_ESM.xlsx-Supplementary_Data_2-Unnamed_5

Genes (50): HDAC2, CDKN1C, JPT1, PFDN2, ERBB3, UGT8, PKMYT1, PDGFRA, RASL11B, BCL11A, EPHB1, KLRC4, SLC1A1, JPH3, CLGN, SIM2, BAMBI, NPPA, CA10, VIPR2, SOX10, TCP1, SLC17A6, GABRB3, KCNK3, SMPD3, DACH1, NMU, DCTN3, PLCB4, HOXD3, ZNF804A, GRID2, NHLH1, MYB, PCDHA9, IL1RAPL1, KLRC3, ZFP69B, CPAP, NARF, GPR17, PLAAT1, PAK5, PTTG1, MYT1, RAB33A, MAST1, KLRK1, MTSS1
Column: 41467_2024_51214_MOESM3_ESM.xlsx-Supplementary_Data_2-Unnamed_6

Genes (95): ATF3, SERPING1, SPP1, SLC2A1, SERPINA3, LGALS1, BNIP3, TAGLN2, PFKP, GSN, P4HA1, ASNS, SLC6A6, RCAN1, VIM, PPP1R15A, SERTAD1, CLIC1, FTL, DDIT3, ACTN1, A2M, NRN1, TRIB3, UFM1, NNMT, EMP3, S100A10, CLIC4, EPAS1, LGALS3, GFPT2, SOD2, NPC2, C3, PLOD2, HSPA9, EFEMP1, SLC39A14, GDF15, ADM, NDRG1, ANGPTL4, SLC2A3, TUBA1C, S100A16, IFITM3, WARS1, TNFRSF1A, TCIM, FN1, HERPUD1, LDHA, BNIP3L, IGFBP7, GOLT1B, GJA1, CDKN1A, C1R, PRDX6, INSIG2, TRAM1, C1S, CHI3L1, DNAJB9, HSPA5, ANXA1, MT1X, IGFBP3, ENO2, S100A11, CD44, MT1E, MGP, MT2A, MGST1, XPOT, ERO1A, ANXA2, GBE1, AKAP12, SQSTM1, APOE, EGLN3, NAMPT, PGK1, PLP2, CTSB, SERPINE1, WWTR1, EMP1, RPL21, TIMP1, HILPDA, CA9
Column: 41467_2024_51214_MOESM3_ESM.xlsx-Supplementary_Data_2-Unnamed_8

Genes (40): NDRG2, DBI, TSPAN7, GFAP, GPM6B, AQP4, PTPRZ1, PMP22, CST3, ANXA5, PRCP, GATM, AGT, TTYH1, PLPP3, ATP1B2, PLTP, RAMP1, S100A16, RAB31, MT3, SPARCL1, SLC1A3, SPARC, PMP2, CLU, PCDHGC3, HEPN1, BCAN, HOPX, HEY1, EDNRB, MLC1, F3, ASAH1, PON2, FABP7, TMT1B, S100B, ATP1A2
Column: 41467_2024_51214_MOESM3_ESM.xlsx-Supplementary_Data_2-Unnamed_9

Genes (49): FGF12, PTPRZ1, CA10, PLP1, FIBIN, BCAN, SCD5, GPR37L1, PCDHGC3, NEU4, LMF1, PLAAT1, SCRG1, FXYD6, PLPPR1, GPM6B, CNTN1, PLLP, ALCAM, FABP5, PMP2, GPR17, P2RX7, LIMA1, NLGN3, RTKN, OMG, TTYH1, DBI, VCAN, LHFPL3, RNF13, PGRMC1, PHYHIPL, NKAIN4, PSAT1, RAB31, PACC1, THY1, OLIG1, APOD, BCAS1, EPB41L2, SIRT2, SERINC5, TNS3, CNP, TNR, CADM2
Column: 41467_2024_51214_MOESM3_ESM.xlsx-Supplementary_Data_2-Unnamed_10

Genes (86): ELAVL4, BCAN, DLL1, BLCAP, ELMO1, NDRG4, MARCKSL1, DLL3, TAGLN3, NREP, TNR, STMN2, NFIX, UCHL1, PCBP4, SEZ6, RBFOX2, ADGRG1, NSG1, CRABP1, RND3, PTPRS, TCF12, HIP1, NXPH1, DPYSL3, IGFBPL1, SOX4, TUBB2A, PFN2, DCX, CHD7, NSG2, NPC1, SERINC5, KIF5C, HES6, KIF5A, MAP2, SCG3, LRRN1, CD200, NFIB, PAK3, GNG3, AMOTL2, FNBP1L, FXYD6, SEZ6L, DLX5, CEP170, SNAP25, MLLT11, GLCCI1, TCF4, GRIK2, BTG2, DBN1, LBH, TUBB3, ATP1B1, DDAH2, JPT1, STMN4, BEX1, NEU4, SEPTIN3, SHD, DYNC1I1, CD24, ASCL1, ETV1, DPYSL5, PKIA, TUBA1A, MEST, STMN1, ABAT, MAP1B, OLIG1, LMF1, ENO2, SOX11, NPPA, TSPAN13, MYT1
Column: 41467_2024_51214_MOESM3_ESM.xlsx-Supplementary_Data_2-Unnamed_11

Genes (58): WDR74, CBX3, PA2G4, TMEM97, SUPV3L1, PRMT3, IPO4, DCTPP1, SLC29A2, NDUFAF4, NOP56, MAP3K6, BYSL, SRM, PHB1, GNL3, MYC, EXOSC5, HSPD1, FARSA, PLK4, NPM1, PES1, DUSP2, HSPE1, MYBBP1A, RABEPK, RRP9, LAS1L, MCM5, HK2, NIP7, UNG, PLK1, UTP20, PPRC1, PPAN, RCL1, SLC19A1, RRP12, CDK4, MRTO4, PUS1, NOC4L, MCM4, DDX18, IMP4, SORD, MPHOSPH10, TCOF1, NOP2, AIMP2, TFB2M, GRWD1, WDR43, FASTKD4, NOP16, NOLC1
Column: 41467_2024_51214_MOESM3_ESM.xlsx-Supplementary_Data_2-Unnamed_13

Genes (22): EGFR, CDKN2B, LZTR1, TERT, MLLT3, KIT, NF1, CIC, MDM4, PDGFRA, PTEN, ATRX, PIK3CA, CDKN2A, TEK, FIP1L1, CDK4, MET, KEL, DDIT3, RB1, TP53
Column: 41467_2024_51214_MOESM5_ESM.xlsx-Fig_1B-Gene

Genes (5): ATRX, NF1, CDK4, RB1, PTEN
Column: 41467_2024_51214_MOESM5_ESM.xlsx-Fig_3C-Gene; 41467_2024_51214_MOESM5_ESM.xlsx-Fig_S4C-Gene

Genes (30): PTEN, NLRP5, GLI1, KIT, TEK, PIK3C2B, MTOR, MDM2, MLLT3, DDIT3, LZTR1, EGFR, KDR, FIP1L1, MTAP, MOB3B, CDK4, TP53, CDKN2B, SPTA1, NF1, MBD6, CDKN2A, MDM4, RB1, PIK3R1, PCLO, PDGFRA, PIK3CA, CHIC2
Column: 41467_2024_51214_MOESM5_ESM.xlsx-Fig_S1A-Gene

Paper: PMC11306361
